Paper: PMC3900571
Gene lists read by software from the paper's tables and supplementary files (Rummagene). Names were converted to human gene symbols, whatever the organism studied; row order is not kept.

Column: pone.0086640.pdf-0-Cropland
Genes (9): C12orf57, C2, C3, C4A, C5, C6, C7, C9, SUPT20H
